Source: Rummagene, which extracts columns of genes from supplementary tables. Genes are given as human symbols even where the study used another organism, and not in the table's order.

Genes (159): EED RBBP5 USP5 PGM1 ACLY DNM1L FH LDHA ATM KIF11 FAF1 LGR4 RPL14 BMAL1 RELA TAF1A KIF20B ESRRA TCTN1 CAND1 BAG3 MDM2 VCAM1 DDB1 RO60 TARBP1 RPL27A CUL2 SH3GLB1 ACACA UBXN1 CHORDC1 ACSL3 RCC2 DNTTIP2 ANXA11 YAP1 FKBP4 FDX1 H4C16 ACSL4 PTMA EPHB2 ARNT FOXI2 RBBP4 MT2A SHC1 HSD17B12 MKI67 CFH CDC20 OS9 H2BC21 TPM3 HIF1A ATF6 ENO1 MCL1 ING4 PHYH NTRK1 YAF2 POLL OTUD7B NHP2 AEBP2 MTA2 USP2 BHLHE41 UBE2D1 TET1 DEPDC1 MLYCD ZNF281 CEP350 SP1 PLEKHA5 TCTN2 INCENP SLC25A22 CRY2 SSRP1 BCCIP HSP90B1 GPD1 NR4A1 FAM90A1 HDAC7 CAPN1 SHMT2 RNF2 FBXO6 ASPH NES CAPZA1 LMNA ZC3H12A VHLL ARRB1 IKBKE ALDOA NUP210L ACBD3 PSMC3 ZNF687 CAP1 STIP1 LDHB ZCCHC17 GNAT2 MRPS15 RPS27A LMO2 KDM2A TCTN3 PRPF38A FASN MUC1 PDP1 GADD45A KDM5B ARL6IP4 HNRNPU CCNL2 H3-3B KDM4A SMYD3 EGLN1 GOT1 PTPN11 SPTBN2 TRAF6 SETDB1 KDM5A HDAC1 KRAS GDI2 BCAR3 HRAS TMEM216 PTEN PRKAA1 CDK2 PSMC1 ACSL1 SDHB NDUFV1 MAGOH VDR FTO MRPS35 PARP1 UBR4 VPS26A HTATIP2 GRIN2B SIRT1 NFKB2
Column: Table_4.xlsx-CLL-Genes
Caption: CLLs incubated with Set2-derived mitochondria (1:100). We observed a significant increase of mobility ( **Supplementary Figure 8A**)  Effect of Set2-derived mitochondria on CLL malignant processes. CLL cells were co-incubated with Set2-Mitos (1:100, 48 h) prior to treatments with the cells’ respective LD50 of Cytarabine, Venetoclax, and Plumbagin for 24 hours then evaluated for (A) migration and (B) invasion capacity using 24-well ThinCerts. Control groups were treated with DMSO as dilution buffer. Each value is the mean ± SEM of six separate experiments. One-way ANOVA followed by Tukey’s multiple comparisons test show significant differences in the values presenting different superscript letters (p < 0.05)  Click here for additional data file

Genes (16): MKI67 TFAM ASPH SDHB ACSL1 NRF1 FTO ACLY FH PDP1 PRKAA1 ACSL4 FASN MCL1 ACACA ACSL3
Column: fimmu-14-1207631.pdf-3-Gene

Paper: PMC10333545
